Paper: PMC10579699 (part 4 of 4)
Source: Rummagene, which extracts columns of genes from supplementary tables. Genes are given as human symbols even where the study used another organism, and not in the table's order.

Column: JEM_20230707_TableS7.xlsx-Stem-like-Stem-like
Genes (28): ST6GAL1 ITM2A NABP1 GPR183 TRIM8 IL7R DUSP2 FGL2 FOXP1 TCF7 FKBP5 PTGER4 BICDL1 ITGA6 FOS USP36 P2RY10 FCMR PGGHG PECAM1 IL10RA ARID5B CDC14A IL6ST CAMK4 S1PR1 GPCPD1 KLF3

Column: JEM_20230707_TableS7.xlsx-T1T17-T1T17
Genes (30): DPP4 SATB1 ADAM19 CD28 CD4 XBP1 KCNA3 HIF1A RORA RBPJ NFKBIZ ECE1 KLRB1 RAB11FIP1 HOPX FURIN EEIG1 GLUL CAPG MFHAS1 SLAMF1 LST1 SAMSN1 RGS2 IL7R HNRNPLL SPOCK2 DAPK2 CHD7 TNFRSF25

Column: JEM_20230707_TableS7.xlsx-Treg-Treg
Genes (54): P2RY10 TIAM1 ISG20 NAA15 NCOA3 LMNA HIVEP1 TOX ZNF184 SPAG9 GPC1 CTLA4 CEMIP2 IL1R1 PHACTR2 MALT1 LGALS3 ZNF331 IKZF2 SYNE2 CLDND1 TNIP2 BATF TMEM263 IL6ST DBI STX11 GATA3 FOXP3 DUSP4 ICOS ZNF281 IL27RA UNC119 CDKN1B TRAF3 TIGIT TNFRSF18 SYNGR2 DUSP16 IGFLR1 ARID5B CD27 IPCEF1 PHF21A SNX9 COPRS FOXO1 NDFIP2 RHOH TRAF1 CCND2 IL2RA PELI1

Column: JEM_20230707_TableS10.xlsx-gd_ligand_annotations-Ligand
Genes (58): CXCL11 GDF6 NPFF TAC3 CD28 CCL8 CCL3 OCLN CRLF1 GRP IL9 HMGB2 IFNK XCL1 IL13 IFNL1 IL22 CSF2 CCL13 IBSP CCL25 IL21 IL12B CRH PDYN AGT ITGA4 TNFSF18 PROK1 NRXN1 UTS2B IL2 NMU EDN2 IL12A CCL20 QRFP VWF SEMA4D NMS EDN1 IL27 CCL11 GDF2 NMB PROK2 CCL28 CLCF1 CD80 CCL26 TGFB1 PTH TNFSF14 GIP NPS WNT4 ICAM1 IL15

Column: JEM_20230707_TableS10.xlsx-cd4_ligand_annotations-Ligand
Genes (56): INHBB BMP5 EGF TNF TGFB2 PLG ITGB7 CD80 GDF2 BMP10 AGT IL13 CXCL12 ADAM12 MMP13 IL6 CXCL16 ICAM1 CLCF1 CCL2 BMP8B POMC EDN2 IL4 CCL8 CCL26 IL2 TGFB1 SFRP2 SPP1 EDN1 GDF6 IL21 HMGB2 ADIPOQ PROK1 DLL1 APP CCL11 CCL25 OCLN FASLG WNT3A CD28 APOE FGF4 CCL3 IL24 LAMB2 INHBA IGF1 TNFSF4 VEGFA OSM IL15 MDK

Column: JEM_20230707_TableS10.xlsx-mm_ligand_annotations-Ligand
Genes (55): CCL3 IL25 IL1RN TNFSF15 HAS2 VEGFA IL6 BMP7 FGF21 OCLN TGFB1 CCL7 OSM BMP4 CCL8 IL1A GDF2 MMP13 CCL5 CD40LG CSF3 GDF6 IL13 IL24 CCL24 TNFSF11 TNF CCL2 IFNB1 C5 SPP1 IL23A IL33 BMP5 ANGPT4 IL22 ITGB7 ITGAM FGF4 CXCL6 CCL26 IL36A IL21 ANXA1 HAMP IL1B ADAM17 DSCAM IL4 SFRP2 DSC3 IL12B PLG COL5A3 CCL1
